Paper: PMC7937229
Gene lists read by software from the paper's tables and supplementary files (Rummagene). Names were converted to human gene symbols, whatever the organism studied; row order is not kept.

Column: 13068_2021_1915_MOESM2_ESM.docx-0-Genotype; 13068_2021_1915_MOESM2_ESM.docx-1-Genotype; 13068_2021_1915_MOESM2_ESM.docx-2-Genotype; 13068_2021_1915_MOESM2_ESM.docx-3-Genotype
Caption: comparing drought, flooded and control conditions, high mean electrolyte leakage was recorded for Msac-G1, Msin-G**2**  Additional file 2: Table S1. Tukey–Kramer groupings for genotype × treatment Least Squares Means for the traits fresh weight biomass, dry weight biomass, electrolyte leakage and relative water content (Alpha = 0.05). LS-means with the same letter are not significantly different
Genes (5): BAG6 C6orf47 CLIC1 GPANK1 PRB3
